Source: Rummagene, which extracts columns of genes from supplementary tables. Genes are given as human symbols even where the study used another organism, and not in the table's order.

Genes (10): MAPK3, JUN, IGF1, VEGFA, AKT1, PPARG, TNF, TP53, IL6, LEP
Column: GHFBB-11-027.nxml--Hubs
Caption: LEP are hubs that first seven proteins were also bottlenecks, so selected as hub-bottlenecks (**table 2**)  Hub and Bottleneck genes of Common network genes between NAFLD and AD are shown. Hub-bottleneck genes are boldedTP53IL6AKT1TNFJUNPPARGINSRVEGFALPLCAT

Genes (10): VEGFA, TNF, INSR, LPL, PPARG, TP53, AKT1, IL6, JUN, CAT
Column: GHFBB-11-027.nxml--Bottlenecks

Paper: PMC5849115
